Source: Rummagene, which extracts columns of genes from supplementary tables. Genes are given as human symbols even where the study used another organism, and not in the table's order.

Genes (1670): CYB5R3 CLEC11A LMCD1 SAMD8 TK1 MXRA8 SKA2 MAP1B CFD CD200 TRPA1 GPRC5C TYROBP CPE VAMP5 MYH9 CD37 MRTFB TNFAIP8 PSMB5 SMARCA1 HSBP1L1 PON2 PMP22 IGF2BP2 VTN NFKBIA MAPK3 H2AZ2 OS9 HES1 RGS4 BEX2 CDH11 FAM3C RASD1 CTDSPL CA2 CD79A PTGER2 PHGDH CD44 SYTL2 LAP3 CCL19 ABL2 LDHA SERPINE1 EHBP1L1 ZEB1 UTRN TMEM98 CD14 AKR1C1 BASP1 RNASE1 TUBB6 DPP4 BMP1 F2RL1 MS4A1 SERPINI1 FYN YBX1 NEURL1B CH25H HBA2 TCF21 RHOJ RCN3 DPT LURAP1L TGIF1 PI15 ITGAV B4GALT1 CXCL1 SERPINH1 PRRX1 DMKN VMP1 ZEB2 FMO3 VWA1 CREB3L1 TNFRSF18 CFB PAG1 DKK3 IRS2 TIMM13 JUP CDC42EP2 FBLN5 KRT16 TRIB1 NANS MT-ND3 NFIB OAF TMSB10 ASPN PSMB9 CST3 BLVRB CXCL12 RFWD3 HSD11B2 MMP1 PEPD SNX9 MYLK PDXK MDK KDM6B PTPRF ALDH1A3 BCL2A1 AOPEP SELL PELI1 S100A10 BEX4 ISLR RBP4 CARD16 PPP1R18 ECM1 TSPAN12 RAD21 COL13A1 DIO2 RABGAP1 CYTL1 SNRPB RFC4 DBR1 HEG1 PLIN3 PHLDA2 CCND1 TNFSF10 SERPINB2 UTP23 PDLIM5 ASPH MTSS1 DHRS3 CXCL14 NR2F6 LDLR ATPAF1 GPX8 CERCAM NCK1 SLPI S100A9 SGCE DDX39A CXCL3 SCG2 GNS ATOX1 AVIL ATP13A3 PSIP1 MAFF PSMG3 PLS3 LAMB2 PLXDC1 POLD4 ARHGAP29 XBP1 LIMS1 DST SCARB2 BAZ2A CFLAR IKBIP RGMB AGR2 GBP2 TNFRSF10B MMP3 MYO6 CGN SERPINF1 MRPS35 CLU SAMD9 RBM47 RERGL C2 TMEM47 HMOX1 H1-2 ASAP2 TIMP3 GAS6 TNXB SDCCAG8 SORBS2 EHD4 RPL39L KALRN CTSK IRF1 SNTB2 UQCRFS1 MARCKSL1 YEATS4 C1S FXYD6 TOB1 LBR CTNNAL1 DDIT4 SPINK1 COL4A2 EDNRA GRN MT-ATP8 SEPHS2 IMPA2 FGFR4 MGAT4A AP1M2 PIM1 KANK2 FN1 TMPO DAG1 PLAT SERPINA1 CRISPLD2 METRN LOX SMC4 C4BPB BUB3 FLRT3 GABARAPL1 VCAM1 PSD3 MEST ARX NPY UGCG CD27 PCOLCE AQP3 CD248 UGDH LITAF GADD45A HSPA8 SH3RF1 CHP1 TMED3 KLF2 ARHGEF2 CALU LGALS3 PYCR1 COL7A1 SH2B3 AKR7A2 EMP2 TFPI2 S100A3 STXBP6 FKBP1A GASK1B DPYSL3 GADD45G C1orf54 CCNB1IP1 BMPR2 LIMA1 ELOVL5 VAPB SASH1 DAPK1 EGFL6 LXN CTTN MYL9 CPM ARL4C POP4 LSP1 TFRC ZFHX3 SERPINB6 ITIH5 MAP3K8 ID4 ZNF703 NDUFAB1 FAM111A IDI1 MUC12 OAZ2 TNFRSF4 SPAG4 HLA-DQB1 LAMB3 LGALS9 TAP1 DSP CST1 APLP2 SYNJ2 LY6E EEIG1 YBX3 PLA2G2A SEL1L KCTD12 DDAH2 PEA15 ENAH NCOA7 AGT GLIPR1 NDN KLF4 AREG LRRFIP2 BMP2 OLFML3 CD36 SQSTM1 GPNMB PEAK1 CCL11 PROCR ASAH1 TFF2 DUT EZR KRT17 DUSP4 COL4A5 MT-ND6 WARS1 CTSF CRIM1 ELF3 MFAP5 SLIRP PKM PCSK1N CLEC14A SERPINB1 ECE1 CDKN1A NUPR1 ETHE1 MCM3 AQP1 RDX HSPA1A CKS1B CA12 PDLIM2 CSRNP1 TXNRD1 FKBP4 SH3PXD2A GIMAP4 CTSS H4C3 COX5B CD320 TPPP3 TNFRSF11B SLFN5 JUNB KLHL23 S100A8 SERPINE2 FILIP1L KRT8 PPP2CB HMGB2 ARPC1A MGST2 MLEC TMEM165 DNMT1 CA9 HEBP2 DSG2 RNF19A GSTA1 INSIG1 PCDH1 TSPO NR4A1 COXFA4L3 GSN CD69 CD79B ANG NUCB2 LAMB1 PPP1R14A ATF3 CCN2 BCL3 ANXA6 TBXAS1 H1-10 METRNL TNRC6C RAB30 OTUD1 HSPE1 A1BG COL12A1 ANXA2 CSRP1 SOD3 GLRX CDCA7 ETS2 TGFBR2 PAPPA FBLN1 RILPL2 EBPL COL5A2 MT1M ANXA5 MT1X COX7A1 BNIP3 CORO1A STOM ALAS1 FNDC3B NME1 IGFBP3 ICAM1 PCSK5 ARL4A NUCLEOLIN ME1 ODF2L LGALS2 PITX1 ANXA3 POSTN CAPG CBX6 PPFIBP1 TUBA4A PLBD1 LY96 KCNS3 ECI1 TAGLN UBE2C VEZT ITGA5 GBP1 PARD6B ITPRIPL2 CD55 PCDH7 EFNB2 HPS4 NET1 FTL NRN1 SOX4 TOMM5 CTNNB1 PSMB3 NRP2 NTN4 TKT TRIP10 S100A2 KRIT1 KLK10 IFITM3 SBNO2 PMEPA1 CALCRL SRI NR2F1 YPEL5 MAF TSC22D1 HLA-DRB1 PAWR PLAAT4 MYL12B LANCL2 RHOD RNFT1 PIM2 MUC6 VCL LSM2 UBE2S GAPDH ID2 PTN AP1S1 TGFB1 CKAP4 TUBB GZMA CACYBP PIM3 CLDN15 RAMP2 SEMA5A LTC4S FMNL2 TSC22D2 WIPF1 FDXR AP1S2 PI3 MUC5AC NFIX NDUFC2 BTNL9 CKAP5 WFDC2 SULT1A1 RAC1 ZBTB20 HLA-DPA1 PLSCR1 TNFAIP6 FKBP10 F2R HSP90B1 ISG15 TCEAL4 ALOX5AP ARL6IP1 PROM1 MYLIP SRSF9 PGF DDX3Y HLA-DQA1 TCF4 RNASEK FKBP2 HILPDA WFDC1 MDFI RAB31 IER3 COL1A1 NR2F2 RBCK1 FLNA MMP14 QSOX1 NDC80 QKI MIB2 SQLE GPR183 DES MAST4 SYNPO2 LAPTM5 ITGB5 IFITM1 PGC PPP1R14B HLA-E TFF1 PLK2 MCM7 SNRK ROCK2 FABP5 PLP2 CALD1 SYNPO PDLIM1 BIRC3 LRP1 H2AZ1 CAV2 SFRP1 RBP1 RNASET2 IER2 GLA MEF2C MAFB CDC42EP4 IL7R UQCRC1 MPRIP IFIT2 PHLDB1 CD302 COL9A1 UBD SEMA3C SEMA4B IGF1 COL18A1 BMP4 PRDX4 PBX1 HEBP1 TINAGL1 TIMP1 ADISSP HSPA2 OSBPL1A HMGA1 NRP1 RHOF LRATD1 PRXL2A MT1E THY1 ELN FAM162B ITM2A NOL10 RBMS1 SMOC2 MKI67 MAOA PHB1 RGS3 OLFML2B PTPRK SIVA1 CCNG1 LIPF RND3 HBA1 MYO1B PCK2 TUSC3 EPHA2 SH2D4A CRYAB CNN3 ANKRD28 CD68 CISD1 MYOF UBR4 MIS18BP1 MSN FRMD4B DDX21 PARVB RBPMS APLP1 LAPTM4B CADM1 BET1 RBP5 JUN LAMA5 COL10A1 SOD2 RUNX1T1 BCAR1 NFIA CIMAP1B VIM IGFBP5 S100A16 AK4 TPD52L1 EFNB1 CD9 MRPS34 MCAM CXCL2 SCT SFRP2 NFKBIZ VDAC1 PDCD5 MAN1A1 FAM20C RCAN1 BNIP2 SPATS2L C1R TAX1BP3 IL6 HLA-DQA2 TMEM100 NAMPT ZKSCAN1 KLF10 ESAM FGFR1 TACC1 MBOAT2 GK RBIS EBF1 SPEN PODXL SULF1 STOML2 HSD17B2 CD151 ATP1B3 CCR10 EXOSC6 MRPL12 CDCP1 GGCT RBMS3 RPS2 MEF2A ITGA1 PSMD1 PXDN KRT7 CD52 PLEKHH2 LRRC58 HSPA1B PPIF PCGF2 CLDN1 FNIP2 CEBPB TMEM141 COL6A3 RGS16 LPAR6 PHGR1 IMPDH2 NREP ENPP2 BRI3 SSR4 CHN1 TGFB1I1 IGFBP7 LAMA4 ZNF281 MLN TUBA1B MRPS12 PHLDA3 RARRES1 GALE ANO1 PTPN14 PCDH17 PLAUR COL1A2 MATN2 ABCC3 RRAD C12orf75 KCTD9 PTPRN CXCL6 IL2RG TFF3 EPHB4 BCAS2 IRAG1 APOC1 IDH2 TBX2 PDLIM4 PIGR HSP90AB1 INHBA OPTN CD3D PSMC2 LY6H FDFT1 FST FZD4 KDELR3 DLL1 NFKB2 DCBLD2 MT2A SMC2 PSME2 EPSTI1 SURF6 MT1F FNBP1 HNRNPH1 ASAP1 SIK1 UQCR10 RNF213 EPAS1 ASNS SH3KBP1 DRAM1 TSC22D3 PPP1R15B YPEL2 FSCN1 PKIG TIMM8B MYH11 PLXND1 SMS S100A13 LASP1 CDK4 C1orf56 IDH1 DSTN DOCK6 BGN HSPA6 SORBS3 AK1 IL6ST COL3A1 COL6A1 NR4A2 PPIC BCAM FAM13C LDB2 CXCR4 GPSM3 DCTPP1 FAM162A CYB5A PDK4 CLIP1 ITM2C ID1 TIPARP THBS1 DAB2 LRP11 APOD COX5A ITGB8 DIRAS3 RAB13 HLA-DMA NDUFS6 CA4 CD81 FOSB CITED2 DEFB1 CHST12 CRIP1 KCNMB1 STAT1 RIN2 PLD3 MMP11 MXRA5 CCND2 MMP2 FBN1 CREM MT-CO2 TESC AHR CRYBG3 IGFBP4 ARHGAP26 STC1 RAB32 EFHD1 EFEMP2 ALG3 TUBA1C TIFA SYNGR1 IRF8 MFSD1 PPP1R9A CSPG4 GCLM PLXDC2 MGST1 DUSP14 IL33R SCP2 SAT1 LOXL1 A2M BTG2 MSI2 EGLN3 PNP OMG COX8A OLFML2A PPP1R10 DCN RDH10 GKN1 FABP4 RGCC PHLDA1 ANXA4 DNPH1 C8orf33 XRCC4 ANKIB1 IFI16 GATAD1 CLIC3 RRAS GZMB RPS4Y1 CTSL CXCL16 ZNFX1 TSPAN15 C7 NUDT1 SEC11C MSLN NSUN5 CYSTM1 SMAP2 HSPG2 CCT2 ARRDC2 TSPAN7 CREG1 PLAU MDH2 SH3BGRL3 CFL2 PDIA4 WNT5A MAP4K4 LIMD2 PLCG2 XAF1 SPRY1 INSR UQCRH GNPDA1 GBP4 ANXA1 FKBP11 SDC2 PAPPA2 HDAC7 NKG7 EHD1 CTSC NHP2 GREM1 MMP10 FXYD3 MSC H1-0 SMAD1 SAA1 PDIA2 LBH RNPEP TM4SF1 RGS10 COCH CCL4 RALA GABPA IFI35 TP53I3 CRIP2 NDRG1 CIAO2B HMGN2 DPYSL2 ABLIM1 PDLIM7 HEXB MIF SSR3 BMP7 ZFAND2A P4HA2 AURKAIP1 TMEM37 CXCL13 NEDD9 MYO1E CRABP2 TDO2 PRELID1 CTSE ARHGDIB TIMP2 PTTG1IP MANF GHRL FKBP7 ARPC1B PON3 KITLG SPP1 HK2 PDGFRB FHL1 CLTB MARCKS LMO4 NNMT CXCL10 NT5DC2 ANKRD37 NUAK1 TFPI LRATD2 MAOB CLIC4 ITPRID2 KLF6 NQO1 YWHAH LGR4 JAG1 CREB3L2 TGM2 COA3 FAS PER3 ROR1 TRAK1 EDIL3 IL33 CCL8 MRPS25 ODC1 ZYX RHOC LTBP4 ASL ALDH1A1 FCER1G CPQ GSTP1 DUSP1 TNFAIP3 LAMA1 EVL EI24 RPP25 ENTPD1 NFATC2 MZT1 HIGD1B AKR1C3 RAPGEF1 PPP1R15A LGALS3BP IFITM2 CDC42EP5 UQCRQ CPEB4 GOLIM4 SELENBP1 ASS1 GSDMB CEBPD C11orf96 ITGB1 FBLN2 GATA6 EMP1 ENHO IGFBP2 COX6B1 CTSO RCAN2 LTBP1 RAN JAM2 EPS8 DSC2 GJA4 SMPDL3A GLT8D2 MACF1 PTPRG EIF4EBP1 COXFA4L2 PTPN12 ITGB3BP FTH1 MT1A WWTR1 SVIL TM9SF3 GALNT7 GULP1 GPC1 HP VEGFA HLA-DRB5 BDKRB1 ID3 ENO1 GSTM3 GJA1 UNC93B1 SDF2L1 IL1R1 PCBD1 CRELD2 TGFBI MMP23B ISG20 RAPGEF5 ZFP36L1 MT-CO3 MAGED2 PELO NIBAN2 PTGS1 LPP SWAP70 PRDM1 TPM1 ETFB DERL3 REG1A EFNA1 LMOD1 TOR3A PTCH1 TMEM176B CHI3L1 MGP NINJ1 TRIP6 C19orf33 COL5A1 ARHGAP15 COL6A2 ECRG4 NASP MSRB3 ITLN1 BTG3 TNFRSF12A TMEM97 SNAI2 ALDOA RHOB KPNA2 TCF7L2 PSAP MX1 LHFPL2 PFKFB3 LTF EPB41L2 HES4 MRPL15 NICOL1 DHCR24 BST2 F10 TNS1 EIF5A NDUFB3 AKAP12 CARHSP1 NPDC1 SST CYP27A1 REEP3 UACA KLK11 LGALS1 C3 YAP1 S100A6 COL8A1 PRXL2C ANGPT2 ZNF331 ZFP36 RIOK3 SMTN KRT19 CYTIP PYCARD MFSD2A CD59 RAPGEF2 GMFG PTP4A3 SCD DUSP23 CYFIP1 COX4I2 RPS6KA2 SSPN TNC F3 TBC1D1 KDR SDC4 PTMS HAAO TNFSF13B CFI TPM4 CCL5 ING1 P4HB PTGDS RPL17 TXN RHOBTB3 PDGFD COL16A1 COBLL1 SPTBN1 CTNND1 MFAP2 HLA-DMB DYNLT1 MFAP4 SNRPD1 BAG2 CDH13 ARID5B TSPAN4 SGK1 RRBP1 FSTL1 CD63 CAV1 COL15A1 HAPLN1 VSIG2 RASAL2 ANTXR1 TMX3 BCL10 PDPN SNCG CYBRD1 BEX1 CSTA PAICS PLOD1 PROX1 DEK GFPT1 DUSP2 ZMAT3 SOCS3 RALBP1 HHIP LIMS2 ANGPTL2 GKN2 DHCR7 RAMP1 PDLIM3 GRB10 TXNDC17 DOP1B VWA5A CDC42EP1 EFEMP1 FAM114A1 EHD2 STMN2 TXNIP CTBP2 EGR1 MGLL TMEM176A BAMBI BAG1 SERPING1 TMEM107 ITGA3 CCL13 EXOSC5 FHL2 LUM JMJD1C MIB1 MUC1 IGFBP6 RGS2 TNFAIP2 FGF7 NCKAP1 GNAI1 SLBP CMTM7 PFN2 MIDN LPIN2 PLOD2 UPK1B NT5E KRT5 COMTD1 VCAN UBE2E2 ETS1 TNFRSF21 MICOS10 GNB2 COL27A1 HOPX G0S2 AGRN EDNRB FOXF1 NBL1 CCL3 NEXN GCLC LMNA RPL22L1 DDR2 WLS PTK2 SEC14L1 FRYL ALCAM TST PLAAT3 SHISA2 PER2 RCN1 PSMD3 MRPL21 SOCS2 CMBL EXT1 PLXNB2 HNRNPAB MAP3K7CL ANPEP HTRA1 PCDH18 RPA3 OAS1 SH3BP5 PNRC1 INPP5K AKR1B1 CSRP2 CD74 IFI44 ABCA8 ITGA6 EMILIN1 GPC3 DLC1 RAC2 IL1B NR3C1 HLA-DPB1 TCEA3 CKLF APOLD1 ALDH2 DUSP5 PMAIP1 HBB EMP3 CDC42SE1 MYO10 CYGB LRRC32 WIPI1 GJB2 PDIA6 TPM2 DCTN2 CTSZ CTSH LMNB1 MDM2 IGLL5 FXYD1 DGKH HDGF ATP2B1 S100A4 LTB FBXO32 PGP PLAC9 EIF2AK2 ATP1B1 STEAP2 EVA1B PTGIR LSR APP AGTRAP MRPS6 STEAP1 IFIT3 NPC2 CDK6 ARID5A CXADR KLF5 GNAI2 PEBP1 PXN CYP1B1 CSTB SMC5 TUBB2A CORO1C BACE2 LIMCH1 ZNF503 IL18 TSPAN8 CENPW TRIM22 NID1 VDAC2 MYC FSTL3 CKS2 PGAM1 FIBIN FOXS1 PKDCC HSPB1 PPP1R16A PLIN2 TSPAN3 GPRC5A ARHGEF7 HSPH1 C1QA PPDPF CAMK1 CLEC2B MTAP ENC1 TPSAB1 FGD4 TPI1 RRP7A CKAP2 TPBG TAC3 IL32 CCL2 PAPSS2 PAMR1 ELP5 H2AC6 LDHB TUBA1A CEP85L ENG SORL1 IL34 GPX3 ECI2 ERRFI1 SCPEP1 PTGS2 IFI6 PROS1 DDB2 SULF2 HMGB1 MRPL17 RSAD2 IFI27 FOS S100A11 EGFL7 RAP2B TBX3 GGT5 NOTCH3 NMT1 OCIAD2 SPARC VAT1 GNG11 TSHZ2 STMN1 AKAP9 SPINT2 GLUL PRR16 SRGN SPRED1 DUSP6 P4HA1 GZMK CFH CD83 ISL1 GOLM1 HDLBP CDH6 SEZ6L2 TUBB4B TSPAN14 CTHRC1 THBS2 NSG1 LAMC1 GLS PLK3 PTGR1 SRPX COL4A1 PCK1 PDGFRA COL5A3 S100P CTSD KRT18 PERP ZC3H12A RGS5 TYMP SPON2 TMEM45A RANGAP1 GNG12 GALNT18 HSPA5 CCL21 CCN1 ISYNA1 MFGE8 FMOD TRAF4 PSMB2 MYRF GATM TSPAN13 TOMM40 HSP90AA1 PSAT1 COX7B ATP8B1 LOXL2 SH3YL1 MT-CO1 CAMK2N1 EPHB2 RAB11FIP1 C1orf21 CLIC1 RAI14 GDF15 CNN1 CD276 ARHGAP18 APOE PGRMC1 ATP2B4 PALLD UCP2 SPARCL1 CDC42EP3 IFRD1 SCG5 ANGPTL4 THBD EGFR ARHGEF12 DDIT3 PLTP MRPS24 PKP4 R3HDM2 EIF4A3 PLEC CASP1 GADD45B POLA2 TJP1 PDZK1IP1 AXL GEM PDE5A NMB RELB RHOH CDC42BPA DECR1 SHC1 DMPK HSPD1 TMTC1 GPM6B CYB5D2 SLFN11 ICAM2 FRZB TNS3 ERBB2 EMID1 IL11 TPST1 COL14A1 FILIP1 PLN AHCY CNIH4 PTPRE NOVA1 BAG3 TAF6 PTPRCAP MGST3 YES1 B4GALT5 FERMT2 CPA3 COX6C RARRES2 KDELR2 PDGFA OAT CD7 ASPHD1 ARHGEF10 RGS1 GYPC PA2G4 EFHD2 CTSB CDKN2B PRNP FCGRT PRSS23 RANBP1 HLA-DRA CDKN1C MTUS1 FAT1
Column: Table8.xlsx-Sheet1-Unnamed_7

Genes (80): RARRES2 AGR2 IGFBP2 IL1B CD74 HLA-DQA1 TPM2 COL6A2 LUM LTB ALOX5AP RARRES1 SOD3 SERPINE2 PGC CSRP2 HLA-DPB1 C1S TAGLN SRGN MGP CCL3 TPM1 COXFA4L2 BGN GKN1 LAPTM5 PLVAP DCN CALD1 SLPI LYZ SERPINE1 TPSAB1 FN1 LGALS1 RGS1 SPARC LIPF SERPING1 FCER1G GZMA CD79A MYL9 FBLN1 CD69 GNLY IGFBP3 THBS2 FRZB TFF1 IGFBP7 GZMB NKG7 IGFBP6 C1R S100A9 SFRP2 TFF2 GPR183 CCL4 HILPDA TSC22D3 EFEMP1 COL3A1 TIMP1 CXCR4 CD52 COL1A2 HLA-DRA HLA-DRB1 CPA3 RGS5 CORO1A THY1 TYROBP HLA-DQB1 COL1A1 HLA-DPA1 CD37
Column: Table9.xlsx-Sheet1-Unnamed_7

Paper: PMC12827549
